Paper: PMC11000231 (part 2 of 2)
Source: Rummagene, which extracts columns of genes from supplementary tables. Genes are given as human symbols even where the study used another organism, and not in the table's order.

Column: Table_1.xlsx-S2-Unnamed_2
Genes (442): ABAT ABCB6 ABCB7 ABCC5 ABCE1 ABCG2 ACKR1 ACO2 ACP5 ACSL6 ADD1 ADD2 ADI1 ADIPOR1 AGMO AGPAT4 AHSP AIFM3 ALAD ALAS1 ALAS2 ALDH1L1 ALDH6A1 ALKBH1 ALKBH3 ALKBH8 ALOX12 ALOX15 ALOX15B ALOXE3 AMBP ANK1 AOX1 AQP3 ARHGAP1 ARHGEF12 ARL2BP ASIC3 ASNS ATG4A ATP5IF1 ATP6AP1 ATP6V0A1 ATP6V0A2 ATP6V0A4 ATP6V0B ATP6V0C ATP6V0D1 ATP6V0E1 ATP6V0E2 ATP6V1A ATP6V1B1 ATP6V1B2 ATP6V1C1 ATP6V1C2 ATP6V1D ATP6V1E1 ATP6V1E2 ATP6V1F ATP6V1G2 ATP6V1G3 ATP7A B2M BACH1 BBOX1 BCAM BCL2 BDH2 BECN1 BLVRA BLVRB BMP2K BMP6 BNIP3L BOLA2 BOLA2B BRIP1 BSG BTG2 BTRC C3 CA1 CA2 CALR CAND1 CAST CAT CCDC28A CCND1 CCND3 CDC27 CDKAL1 CDO1 CDR2 CFAP276 CH25H CIAO3 CIAPIN1 CIRSR CISD1 CLCN3 CLIC2 CLTC COX10 COX15 CPOX CTNS CTSB CUL1 CYB561 CYB561A3 CYBRD1 CYP11A1 CYP11B1 CYP11B2 CYP17A1 CYP19A1 CYP1A1 CYP1A2 CYP1B1 CYP20A1 CYP21A2 CYP24A1 CYP26A1 CYP26B1 CYP26C1 CYP27A1 CYP27B1 CYP27C1 CYP2A13 CYP2A6 CYP2A7 CYP2B6 CYP2C18 CYP2C19 CYP2C8 CYP2C9 CYP2D6 CYP2D7 CYP2E1 CYP2F1 CYP2J2 CYP2R1 CYP2U1 CYP2W1 CYP39A1 CYP3A43 CYP3A5 CYP3A7 CYP4A11 CYP4A22 CYP4B1 CYP4F11 CYP4F12 CYP4F2 CYP4F22 CYP4F3 CYP4F8 CYP4V2 CYP4X1 CYP51A1 CYP7A1 CYP7B1 DAAM1 DCAF10 DCAF11 DDX11 DMTN DNA2 DNM2 DOHH DPYD DRD2 E2F2 EGLN1 EGLN2 EGLN3 EIF2AK1 ELL2 ELP3 ENDOD1 EPB41 EPB42 ERCC2 ERFE ERMAP ETFDH ETHE1 EXO5 EZH1 FA2H FBXO34 FBXO7 FBXO9 FDX1 FECH FLVCR1 FLVCR2 FN3K FOXJ2 FOXO3 FTCD FTH1 FTHL17 FTL FTMT FTO G6PD GAPVD1 GATA1 GCLC GCLM GDE1 GDF2 GLRX2 GLRX3 GLRX5 GMPS GYPB GYPC GYPE H1-0 H4C3 HAAO HAMP HBA1 HBA2 HBB HBD HBQ1 HBZ HEBP1 HEPH HEPHL1 HFE HIF1A HJV HMBS HMOX2 HPX HRG HTATIP2 HTRA2 IBA57 ICAM4 IFNG IGSF3 ISCA1 ISCA2 JMJD6 KDM3A KEL KHNYN KLF1 KLF3 LCN2 LIAS LMTK2 LPIN2 LTF MAP1LC3A MAP2K3 MARCHF2 MARCHF8 MARK3 MBOAT2 MCOLN1 MELTF MFHAS1 MGST3 MINPP1 MKRN1 MMGT1 MOCOS MOCS1 MOSPD1 MPP1 MSMO1 MT2A MXI1 MYC MYL4 NARF NDFIP1 NDUFS1 NDUFS2 NDUFS8 NDUFV1 NDUFV2 NECTIN1 NEDD8 NEK7 NFE2 NFE2L1 NFU1 NNT NR3C1 NTHL1 NUBP1 NUBP2 NUBPL NUDT4 OGFOD3 OPTN P3H1 P3H2 P3H3 P4HA1 P4HA2 P4HA3 P4HTM PAH PDX1 PDZK1IP1 PGLS PGRMC2 PHF2 PHYH PLOD1 PLOD2 PLOD3 POLD1 POLE PPAT PPEF1 PPEF2 PPOX PPP2R5B PRDX2 PRIM2 PSMD9 PTGIS RAB11B RANBP10 RAP1GAP RBM5 RCL1 REP15 REV3L RFESD RHAG RHCE RHD RIOK3 RIOX1 RNF123 RNF19A RRM2 RSAD1 RSAD2 RTEL1 SC5D SCARA5 SCD SCD5 SDHB SEC14L1 SELENBP1 SFXN1 SIDT2 SLC10A3 SLC11A1 SLC11A2 SLC22A17 SLC22A4 SLC25A28 SLC25A37 SLC25A38 SLC25A39 SLC2A1 SLC30A1 SLC30A10 SLC39A14 SLC39A8 SLC40A1 SLC46A1 SLC48A1 SLC4A1 SLC66A2 SLC6A3 SLC6A8 SLC6A9 SLC7A11 SMAD4 SMOX SNCA SOD1 SPTA1 SPTB SRI SRRD STEAP2 STEAP3 STEAP4 SYNJ1 TAL1 TBXAS1 TCIRG1 TET1 TET2 TF TFAP2A TFDP2 TFF1 TFR2 TFRC TH TMCC2 TMEM14C TMLHE TMPRSS6 TNRC6B TNS1 TOP1 TPH1 TPH2 TRIM10 TRIM58 TSPAN5 TSPO2 TTC7A TTYH1 TYR TYW1 TYW1B TYW5 UBA52 UBAC1 UBB UCP2 UGT1A1 UGT1A4 UQCRFS1 UROD UROS USP15 VEZF1 VMA12 VMA22 XDH XK YPEL5

Column: Table_1.xlsx-S2-Unnamed_3
Genes (321): ABHD2 ACSF3 ADAMTSL5 ADGRB2 AEBP2 AHI1 AKT1 ANKIB1 ANXA7 AP1S2 AP3S1 ARL6IP6 ATP1A3 ATXN2L AVP BHLHE23 BLOC1S6 BNIP2 BTF3L4 BUD13 C20orf204 C21orf58 C2CD4C C2orf69 C5orf58 CALM2 CASKIN1 CBARP CCDC59 CCDC78 CCM2L CCNH CD47 CD79A CDC42EP5 CDC73 CDYL CEL CFAP97 CHST6 CLASRP CLDN7 COG3 COP1 COPS5 COTL1 COX7A2L CREB3L1 CRYZL1 CTDSPL2 CTRB2 CTTNBP2NL CUL3 CXCR4 DAP3 DDX27 DERL3 DIABLO DNAAF2 DNAJA2 DNM1 DPM1 DPY30 DPYSL4 DTWD1 DUSP15 E4F1 EEF1B2 EIF2AK3 EIF3H EIF3M ELFN1 EMILIN1 EMSY EN2 ENOPH1 ERGIC2 ETV2 FAM20B FAM219A FAM222B FAM3C FBXO8 FHIP2B FOXB1 FOXP4 FYTTD1 G2E3 GABPA GALK1 GALR3 GAST GFM2 GLI4 GNAI2 GOLGA5 GPR150 GPR88 GSKIP HACL1 HCN2 HINT1 HMG20B HMX1 HNRNPDL HOXA10 HRH1 HYCC2 IBTK IER5L IFT22 ING2 INSIG1 IP6K1 ITGAE KHDRBS1 KIF3A KIF5B KLHL20 KRAS KRCC1 KRTAP2-4 KRTAP9-1 KYAT3 LAMTOR3 LBX1 LHX3 LKAAEAR1 LRIF1 LRP3 LRRN2 LYPLA1 LYRM7 MAML1 MAN2A1 MAP1S MBNL1 MDC1 MED30 MED7 METTL21A MEX3C MEX3D MLYCD MMP17 MOB1B MON1B MORF4L1 MPC1 MPLKIP MSS51 MT-ND5 MTF1 MTMR6 MTMR9 MYL12A MYL12B MYMK NFKBIL1 NFYB NKX2-5 NOTCH1 NPAT NPLOC4 NSMCE2 NUP54 OGFR OSCAR PAK4 PCDHGA7 PCIF1 PCNP PCSK1N PDIK1L PDS5B PFDN6 PFKL PLEKHF2 PNPLA2 POC1B POC5 POR PPA2 PPDPF PPP1R12A PRELID1 PRKAG3 PRPF18 PRR15 PRR36 PTH2 PTMS RAB1B RAB3GAP2 RAB8B RAB9A RAD21 RAMAC RARS2 RAVER1 RBM34 RIPOR1 RNF11 RNF121 RNF138 RNF146 RNF32 RNF6 RPAIN RPL18 RPL24 RPL26 RPL27 RPL36A RPL4 RPL9 RPS10-NUDT3 RPS19 RPS4X RPS7 RPS9 RRAGC RSPRY1 RWDD3 SBNO2 SCARF2 SCFD1 SCGB1A1 SCGB3A1 SCP2 SEC11A SELENOT SEMA6C SGK3 SHOC2 SIKE1 SLC30A7 SLC36A4 SLU7 SMC4 SMIM19 SMIM35 SMIM7 SNRPD2 SORBS3 SP4 SP8 SPHK1 SPOPL SPRY1 SPSB4 SPTSSA SRGAP2C SRP9 SRPK2 SRRM1 STRBP STXBP3 SYNGR4 TAF6L TATDN3 TAX1BP1 TBC1D10B TCF20 TDP2 TEKT4 TEN1 TENT2 TERF1 TFE3 TGDS THAP1 TIMCC TIPARP TMED10 TMEM123 TMEM14A TMEM14B TMEM238 TMEM278 TMEM63B TMSB4X TNFAIP1 TOPORS TOR2A TPP1 TPRKB TPSG1 TRIM46 TTLL8 TUBA3D TUSC1 TVP23C-CDRT4 TWF1 TYMP UBAP2 UFL1 UFSP2 UNC50 UNCX USP1 USP11 UTS2R VCPKMT VPS13B VPS26A VPS29 VPS9D1 YIPF6 ZBTB14 ZC3HAV1L ZFAND6 ZFTA ZNF157 ZNF205 ZNF329 ZNF354B ZNF467 ZNF497 ZNF843 ZNF91

Column: Table_1.xlsx-S2-Unnamed_5
Genes (53): ACO1 ALKBH2 ALOX12B ALOX5 ATG5 ATP6V0D2 ATP6V1H BPGM CISD2 CP CTSE CYP2S1 CYP3A4 CYP46A1 CYP4Z1 CYP8B1 DNAJC24 FAXDC2 FBXL5 FDX2 FRRS1 FXN GYPA HAGH HDGF HIF1AN HMOX1 KAT2B KDM7A LMO2 LRP10 MIOX MUTYH NCOA4 NDUFS7 OGFOD1 OGFOD2 OSBP2 PC PGRMC1 PHF8 PICALM PIGQ RAD23A RBM38 RPS27A SDCBP TENT5C TMEM9B TRAK2 TSPO UBC XPO7

Column: Table_1.xlsx-S2-Unnamed_6
Genes (8): ATP13A2 ATP6V1G1 CDK5RAP1 DCUN1D1 IREB2 ISCU LAMP2 SKP1
